Paper: PMC9028546
Gene lists read by software from the paper's tables and supplementary files (Rummagene). Names were converted to human gene symbols, whatever the organism studied; row order is not kept.

Column: entropy-24-00525.nxml--Fun
Caption: of the mean (Mean), standard deviation (Std), and success rate (Sr) are shown in **Table 4**  Comparison results of HFBOA and other optimization algorithmsF1StdSrp-valueRankF2F3F4F5F6F7F8F9F10F11F12OverallTotal rank
Genes (10): ATP5PF, F10, F11, F12, F2, F3, F5, F7, F8, F9
